Gene lists read by software from the paper's tables and supplementary files (Rummagene). Names were converted to human gene symbols, whatever the organism studied; row order is not kept.

Genes (2157): A2M, AADAT, AAMDC, AARD, ABAT, ABCA13, ABCB5, ABCD1, ABCG2, ABHD17C, ABI1, ABL2, ABLIM1, ABLIM2, ABR, ABTB1, ABTB2, ACACB, ACAD8, ACADM, ACADSB, ACAN, ACAP3, ACBD5, ACER2, ACLY, ACOT11, ACOX1, ACP6, ACSBG1, ACSF2, ACTG2, ACTN4, ACTR1A, ACVR1C, ACVR2B, ADAM12, ADAM15, ADAM19, ADAM23, ADAMTS18, ADAMTS9, ADCY2, ADD1, ADD3, ADGRB2, ADGRG1, ADGRG6, ADGRL1, ADM, ADPRH, ADRA2A, AEBP2, AFAP1, AFAP1L2, AGFG1, AGFG2, AGMO, AGO2, AGO3, AGO4, AGPAT3, AHCYL2, AHR, AIDA, AIF1L, AIFM2, AK2, AK5, AK9, AKAP8, AKR1A1, AKR1C1, AKR1C2, AKR1C3, AKT3, ALCAM, ALDH1A3, ALDH3A2, ALDH5A1, ALDOA, ALG13, ALG9, ALK, ALKBH2, AMACR, AMBRA1, AMDHD2, AMIGO2, AMMECR1L, AMOT, AMPD2, ANAPC13, ANK2, ANKH, ANKRD1, ANKRD10, ANKRD27, ANKRD28, ANKRD30B, ANKRD33B, ANKRD44, ANKRD46, ANKRD50, ANKRD9, ANKS1A, ANO4, ANO5, ANXA1, ANXA2R, ANXA3, AOPEP, AP1S2, AP2S1, AP3B2, AP3M2, APC2, APH1A, API5, APLP2, APOD, APOL2, APOLD1, APPL1, AR, ARF3, ARFGEF3, ARG2, ARHGAP12, ARHGAP15, ARHGAP28, ARHGAP29, ARHGAP35, ARHGDIA, ARHGEF11, ARHGEF16, ARHGEF19, ARHGEF2, ARHGEF25, ARHGEF40, ARID1B, ARID3B, ARID5B, ARK2N, ARL1, ARL15, ARL17B, ARLN, ARMC8, ARMC9, ARMCX2, ARMCX5, ARNT, ARPIN, ARRB1, ARSG, ART3, ASAH1, ASB2, ASB4, ASB9, ASPHD1, ASPRV1, ASRGL1, ASXL2, ATE1, ATF2, ATF3, ATF7IP2, ATG13, ATG16L1, ATG4B, ATOH8, ATOSA, ATOSB, ATP11A, ATP11C, ATP13A2, ATP1B1, ATP1B3, ATP2A2, ATP5F1C, ATP6V0D2, ATP6V0E1, ATP7A, ATP7B, ATRAID, ATRX, AURKB, AVL9, AZGP1, B3GALT1, B3GALT5, B3GAT1, B3GNT2, B3GNT5, B4GALNT3, B4GALNT4, B4GALT2, B9D2, BAAT, BAG5, BAIAP2, BAMBI, BBS12, BCAN, BCAR1, BCAR3, BCHE, BCL9, BCOR, BECN1, BEND6, BEST1, BFSP1, BHLHE40, BHLHE41, BICD1, BID, BIN1, BIRC7, BLOC1S1, BMAL2, BMI1, BMP2, BMP7, BMP8A, BMP8B, BNIP2, BRD1, BRD10, BRF1, BRWD1, BSN, BST2, BTBD10, BTBD16, BTG2, C10orf90, C12orf57, C17orf67, C19orf12, C19orf53, C1orf115, C1orf21, C21orf91, C22orf23, C2CD2, C2CD5, C5orf15, C5orf22, C5orf47, C7orf25, C8orf58, CA11, CA8, CAB39L, CABLES1, CACHD1, CADM1, CADM4, CADPS, CALU, CAMK1G, CAMK2D, CAMKK1, CANX, CAP1, CAPG, CAPN3, CAPN5, CAPRIN2, CAPS, CAPZB, CARD14, CARHSP1, CARS2, CASZ1, CAVIN3, CBFB, CBR1, CBS, CBX7, CCDC102A, CCDC121, CCDC122, CCDC149, CCDC157, CCDC25, CCDC43, CCDC80, CCDC88C, CCL28, CCL3, CCN1, CCN2, CCNL1, CCNL2, CCSER2, CD200, CD22, CD274, CD44, CD63, CD68, CD74, CD81, CD83, CDC20, CDC25A, CDC25B, CDC42BPA, CDC42EP2, CDC42EP3, CDC42SE1, CDH1, CDH19, CDH2, CDH7, CDIP1, CDK14, CDK16, CDK2, CDK2AP1, CDK4, CDKN1A, CDKN2A, CDR2L, CDS1, CEACAM1, CEBPB, CELF1, CELF2, CEMIP, CENPU, CEP131, CEP170, CEP350, CEP63, CEP78, CERKL, CERS2, CFAP61, CFHR1, CHCHD6, CHD3, CHL1, CHN1, CHN2, CHPF, CHRM1, CHRNA6, CHRNA7, CHST2, CHTF8, CIITA, CIT, CKAP2, CLASP1, CLCN4, CLCN5, CLCN7, CLDN1, CLDN14, CLIC4, CLIP1, CLK1, CLK3, CLMN, CLSTN1, CLTC, CNIH3, CNKSR3, CNN3, CNP, CNTRL, COASY, COBLL1, COG1, COL11A1, COL14A1, COL15A1, COL16A1, COL18A1, COL19A1, COL22A1, COL27A1, COL5A3, COL6A1, COL6A2, COL7A1, COMMD4, COMMD5, COMT, COPS8, COQ8A, CORO2A, COTL1, CPEB2, CPN1, CPN2, CPNE2, CPS1, CRBN, CREB5, CREBRF, CREM, CRIP2, CRISPLD2, CRLF1, CRMP1, CROCC, CROT, CRYAB, CRYL1, CSDE1, CSF2RA, CSGALNACT1, CSNK1A1, CSPG5, CSRP2, CSTB, CSTPP1, CTDSP1, CTHRC1, CTNNA2, CTNNBIP1, CTNND1, CTSA, CTSD, CTSH, CTTN, CTXN1, CTXND1, CXCL1, CXCR6, CXXC5, CYB561A3, CYB5R4, CYP27C1, CYP2U1, CYREN, CYTH2, CYTH3, DAAM2, DAB2IP, DACT1, DACT3, DAG1, DAP3, DAPK3, DBF4, DBN1, DBNDD1, DBNL, DCAF6, DCLK1, DCN, DCT, DCUN1D4, DDI2, DDR2, DENND1A, DENND2C, DENND2D, DENND5A, DENND6A, DENND6B, DEPDC1, DEPP1, DEPTOR, DEXI, DGAT2, DGCR2, DGKE, DGKG, DGKI, DHPS, DHRS1, DHRS11, DHX36, DIAPH1, DIPK1C, DIRAS1, DISC1, DIXDC1, DKK1, DLL1, DLX1, DLX2, DMD, DMPK, DMRTA1, DNAAF2, DNAH10, DNAH9, DNAJA4, DNAJB12, DNAJC27, DNM2, DNMT1, DNMT3A, DNMT3B, DOCK10, DOCK7, DOCK9, DPP7, DPY19L1, DPYSL2, DRAP1, DRC4, DRD1, DSN1, DST, DUSP3, DUSP5, DYNLT3, EAF2, EDIL3, EDNRB, EEA1, EEIG1, EEPD1, EFCAB11, EFCAB14, EFCAB7, EFHC2, EFNA3, EFNB3, EFR3B, EGFL8, EGFR, EGLN3, EGR1, EHBP1, EI24, EID2B, EID3, EIF2B2, EIF4A3, EIF4E2, EIF4G3, ELF4, ELK3, ELOVL2, EMC9, EMID1, EMP1, EMP2, EMX2, ENC1, ENDOV, ENO3, ENOX1, ENPP1, ENPP2, ENPP4, ENPP5, ENTPD7, EPAS1, EPB41, EPB41L2, EPB41L3, EPB41L4B, EPB41L5, EPC2, EPG5, EPHA10, EPHA2, EPHA3, EPHA4, EPHA5, EPHB1, EPHB3, EPM2A, EPN2, EPOP, EPOR, EPS15L1, ERBB3, ERBIN, ERGIC3, ERICH2, ERLIN1, ERO1A, ERO1B, ERRFI1, ERVMER34-1, ESRP1, ESYT2, ETFB, ETFRF1, ETNK2, ETS2, EVC, EVC2, EXOC7, EXOSC1, EXPH5, EXTL1, EYA1, EZR, F2R, F3, FABP7, FAM107B, FAM110A, FAM110B, FAM117B, FAM124A, FAM135A, FAM135B, FAM161A, FAM171A1, FAM174B, FAM186B, FAM222B, FAM229B, FAM234B, FAM3C, FAM78A, FANCB, FANCL, FAR1, FAR2, FARP1, FARP2, FASTK, FAT1, FAT2, FBXL13, FBXL19, FBXO10, FBXO17, FBXO32, FBXO41, FBXW5, FCGR2A, FCRLA, FCSK, FEM1C, FGF1, FGF13, FGF14, FGF2, FGF7, FGFR1OP2, FGFR4, FGFRL1, FHDC1, FHIP2A, FHL1, FHOD3, FICD, FIGNL1, FJX1, FKBP11, FKBP9, FLRT2, FLRT3, FLT1, FMN1, FN1, FN3K, FNBP1, FNBP1L, FNDC1, FNDC3A, FNDC3B, FNIP2, FNTB, FOLH1, FOS, FOSL2, FOXC1, FOXD2, FOXD3, FOXN2, FREM1, FREM2, FRMD4B, FRS2, FSCN1, FST, FSTL1, FTH1, FUT4, FUT8, FXR1, FXYD3, FXYD6, FYB1, FYCO1, FYN, FZD2, FZD5, FZD6, FZD7, FZD8, G3BP1, GABRA5, GABRB3, GABRP, GADD45A, GADD45B, GAL3ST4, GALE, GALK2, GALNT3, GALNT6, GALNT7, GAPDHS, GAS7, GASK1B, GATA6, GATAD2A, GBP2, GBX2, GDF11, GDPD1, GDPD5, GFOD1, GINM1, GINS1, GIT2, GJA5, GJB1, GK, GK5, GLCCI1, GLDC, GLI3, GLMP, GLRX, GLS, GM2A, GMPR, GNA13, GNAL, GNB1, GNE, GNG2, GNG7, GNPDA1, GNPTAB, GNS, GOLGA1, GOLGA4, GOPC, GPAT4, GPATCH11, GPC2, GPC4, GPC6, GPCPD1, GPD2, GPR137B, GPR143, GPR153, GPR155, GPR157, GPR176, GPR37, GPR45, GPR55, GPR63, GPR84, GPR85, GPRC5B, GPSM1, GRAMD4, GRAP2, GRB10, GRB14, GRB2, GREB1, GREB1L, GRIK2, GRIN2B, GRK5, GSKIP, GSN, GSTK1, GSTO1, GSTP1, GULP1, HACD1, HADHB, HAPLN1, HAS2, HAS3, HDAC7, HDAC9, HDDC2, HDIP1, HEBP1, HECTD2, HEG1, HELZ, HERC1, HERC3, HERC4, HERPUD2, HEXA, HEXB, HHAT, HHEX, HIBCH, HIPK3, HIVEP1, HIVEP3, HLA-DPB1, HLA-DQB1, HLA-DRA, HLA-DRB1, HLA-DRB4, HLA-F, HM13, HMBOX1, HMGA2, HMGB1, HMGCS1, HMOX1, HNRNPD, HNRNPDL, HNRNPF, HNRNPK, HOMER1, HOXA3, HOXB9, HOXD1, HPGD, HPS1, HPS3, HPS4, HRCT1, HRG, HRK, HS3ST1, HS6ST1, HSD3B1, HSF2BP, HSF4, HSPA2, HSPA6, HSPG2, HTR2B, HTR7, HTRA1, HUWE1, HYAL2, ICAM5, ID2, ID3, IFI16, IFITM10, IFITM3, IFNGR2, IFRD1, IFT56, IGF2BP2, IGFBP5, IGSF3, IL10, IL10RB, IL15, IL16, IL17B, IL22RA1, IL27RA, IL6ST, IL7R, ILF3, ILK, IMMT, INF2, ING3, ING5, INPP5F, INTS3, INTS7, INTS9, IP6K2, IRAK4, IRF2BP2, IRF2BPL, IRF4, IRS1, IRS2, ISG20, ISM1, ITGA1, ITGA10, ITGA2, ITGA3, ITGA4, ITGA6, ITGA9, ITGB3, ITGB5, ITGB6, ITIH5, ITIH6, ITM2B, ITPKB, ITPR2, ITPRID2, JADE1, JADE2, JAZF1, JDP2, JRK, JUN, JUND, KALRN, KAT2B, KATNAL1, KAZN, KBTBD11, KBTBD8, KCNAB1, KCNAB2, KCNC1, KCND1, KCNG1, KCNH1, KCNJ10, KCNK5, KCNN2, KCNN4, KCTD13, KCTD7, KDELR2, KDM3B, KHDRBS3, KIAA0408, KIAA0930, KICS2, KIF13A, KIF1B, KIF21A, KIF26B, KIF3C, KIFC3, KIN, KIT, KITLG, KLC1, KLF10, KLF7, KLF9, KLHL15, KLHL20, KLHL24, KLHL28, KLHL29, KLHL6, KLHL8, KMT5B, KPNA5, KRABD2, KRCC1, KYNU, L1CAM, L3HYPDH, L3MBTL4, LACC1, LAMA1, LAMA4, LAMA5, LAMB1, LAMC1, LAMP2, LANCL1, LASP1, LCE2A, LCMT1, LCOR, LCP1, LCP2, LCTL, LDB3, LDHD, LEF1, LEPR, LEPROTL1, LGALS3, LGI3, LGR4, LHFPL4, LHPP, LIFR, LIMA1, LIMCH1, LIMD1, LIMD2, LIMK1, LIN7B, LINS1, LITAF, LMCD1, LMF1, LMLN, LMO2, LMO7, LMOD1, LMTK1, LNX2, LONRF3, LOXL3, LOXL4, LPAR1, LPAR6, LPIN1, LPXN, LRAT, LRATD2, LRCH1, LRCH2, LRIG1, LRP11, LRP2, LRP2BP, LRP5, LRP6, LRRC27, LRRFIP2, LRRK2, LRRTM2, LSAMP, LSM14A, LSM7, LTA4H, LTBP3, LTBP4, LUC7L3, LXN, LYRM2, LYSET, LYZ, LZTS3, M6PR, MACF1, MACROH2A1, MAD1L1, MAEA, MAF, MAFB, MAFF, MAGEC1, MAGED1, MAGED2, MAGI1, MAGI3, MAK16, MAMDC2, MAML2, MAML3, MANEA, MANSC1, MAOB, MAP1LC3B, MAP2, MAP3K20, MAP3K7, MAP4K4, MAP4K5, MAPK1, MAPK11, MAPK3, MAPK8IP2, MARCKSL1, MARK4, MATN2, MATR3, MAZ, MBL2, MBLAC1, MBLAC2, MBNL1, MBP, MCEE, MCIDAS, MCTP1, MED15, MED23, MED28, MEF2C, MEGF9, METTL21A, METTL9, MEX3A, MGAM2, MGAT5, MGLL, MGP, MGRN1, MIA, MICAL1, MICAL3, MICB, MID1, MID1IP1, MIER1, MIGA1, MIIP, MIMS1, MINDY2, MITF, MKRN3, MLANA, MLC1, MLIP, MLPH, MME, MMP15, MMP16, MMP8, MOAP1, MOCOS, MOGS, MORN1, MOSMO, MOXD1, MPHOSPH9, MPPED2, MPRIP, MPV17L, MPZ, MRC2, MREG, MRPL3, MRPL34, MRPL36, MRPS10, MRPS28, MRPS6, MRS2, MSANTD3, MSC, MSH6, MSI1, MSRB3, MTBP, MTERF1, MTF2, MTIF2, MTMR2, MTMR9, MTO1, MTPAP, MTRR, MTSS2, MTUS1, MX2, MXD1, MYCBPAP, MYEF2, MYEOV, MYH3, MYL10, MYL12A, MYL12B, MYL6, MYO10, MYO1D, MYO3B, MYO9B, MYOF, N4BP2L2, NABP1, NALCN, NAMPT, NANOS1, NANP, NAP1L4, NARF, NASP, NAV1, NAV2, NAV3, NBL1, NBPF1, NCAM2, NCEH1, NCKAP5, NCOR2, NCR3LG1, NDC1, NDN, NDRG1, NDST1, NDST3, NDUFA5, NEDD4L, NEK1, NEK7, NES, NETO2, NEUROG2, NF1, NFATC1, NFATC2, NFIB, NFYA, NGFR, NHSL3, NID1, NIN, NINJ1, NIPAL3, NKAIN4, NKX1-2, NLGN2, NLRP1, NMD3, NME6, NMNAT1, NMRK1, NMRK2, NNMT, NOAZFP, NOL4L, NOLC1, NOTCH3, NPAS2, NPAT, NPC1, NPPC, NPTXR, NR0B1, NR4A1, NR4A3, NRAS, NRCAM, NREP, NRG1, NRG3, NRIP3, NRP1, NRP2, NRSN2, NSD2, NSFL1C, NT5C, NT5DC2, NT5DC3, NUBP1, NUCKS1, NUDT15, NUDT4, NUDT4B, NUMB, NUP50, NUP58, NUP93, NUP98, NUPR1, NXN, NYAP1, OAF, OBSCN, OBSL1, OCA2, OLFML2A, OLFML3, OLIG2, OPA3, OPHN1, OPN3, OPTN, OSBPL3, OSBPL7, OSBPL9, OSGIN1, OSMR, OTUD1, OTUD3, OTUD4, OTUD7A, OTULINL, OTX1, P3H4, P4HA1, PABPC1L, PACS2, PACSIN2, PAFAH2, PAIP1, PALLD, PAM, PAQR5, PAQR8, PAQR9, PAX3, PAX9, PBRM1, PBX2, PCBP3, PCBP4, PCCA, PCDH1, PCDH7, PCDHB15, PCDHGC3, PCID2, PCLO, PCSK6, PDE11A, PDE1C, PDE3A, PDE3B, PDE4B, PDE4DIP, PDE7A, PDE7B, PDLIM3, PDLIM4, PDLIM7, PDP1, PDPK1, PDXDC1, PEG10, PELI1, PELO, PEPD, PER3, PERM1, PFKFB3, PFKFB4, PFN2, PGF, PGGHG, PGM5, PHACTR1, PHACTR2, PHC2, PHF1, PHF19, PHF3, PHF8, PHKA1, PHLDA1, PHLDB1, PHLDB2, PHLPP2, PI15, PICALM, PIK3AP1, PIK3CD, PIK3R3, PIMREG, PITPNM2, PIWIL2, PKD1L1, PKDCC, PKIG, PKM, PLA2G6, PLAAT1, PLAAT3, PLAT, PLB1, PLCB1, PLCE1, PLCL1, PLCXD1, PLCXD2, PLEC, PLEKHA1, PLEKHA4, PLEKHA5, PLEKHA6, PLEKHA7, PLEKHB2, PLEKHF1, PLEKHM2, PLEKHN1, PLEKHS1, PLK2, PLK3, PLLP, PLP1, PLPP3, PLPPR2, PLS1, PLS3, PLSCR1, PLSCR4, PLXNA1, PLXNA2, PLXNB2, PMEL, PMEPA1, PML, PNLIPRP3, PNMA2, PNP, PNPLA6, PNRC1, POGLUT2, POLE4, POLR1C, POLR3E, POLR3G, PORCN, POU2F2, POU3F1, POU3F2, POU3F3, PPARGC1A, PPEF1, PPFIA3, PPHLN1, PPIL6, PPIP5K1, PPIP5K2, PPM1A, PPM1F, PPM1H, PPM1J, PPM1K, PPP1R14C, PPP1R37, PPP1R3B, PPP1R9A, PPP2R1B, PPP2R2B, PPT2, PRC1, PRDM2, PRDM4, PRDM7, PRDX1, PRELID2, PRICKLE2, PRKAG2, PRKAR1B, PRKCB, PRKCD, PRKCE, PRKCH, PRKCZ, PRKD3, PRKG2, PRKRA, PRMT2, PRMT7, PRNP, PRPF40A, PRPF40B, PRR14L, PRR3, PRR5, PRRT2, PRSS23, PRSS33, PRSS35, PRTG, PRUNE2, PSD2, PSEN2, PSIP1, PSMA7, PSMB7, PSME2, PSPH, PTBP2, PTCH1, PTCRA, PTMS, PTPA, PTPDC1, PTPN13, PTPN18, PTPN3, PTPRF, PTPRJ, PTPRU, PTPRZ1, PTTG1IP, PUF60, PVR, PXDN, PXK, PXN, PXYLP1, QDPR, QKI, QPCT, R3HCC1L, RAB11FIP2, RAB15, RAB17, RAB26, RAB27A, RAB31, RAB32, RAB34, RAB38, RAB39A, RAB3D, RAB43, RAB4B, RAB7B, RAB8B, RAC1, RAC3, RAD51D, RAI14, RALY, RANBP10, RAP1GDS1, RAPGEF1, RAPGEF4, RARA, RARG, RASA4, RASEF, RASGRF1, RASGRP3, RASL11B, RASSF4, RASSF5, RBL1, RBM20, RBM24, RBM39, RBMS2, RBMS3, RBPMS, RBPMS2, RC3H2, RCAN1, RCBTB2, RCHY1, RDX, RECK, RELL2, RERE, RETREG1, REV3L, RGL1, RGPD3, RGPD6, RGS1, RGS10, RGS12, RGS20, RGS3, RGS9, RGS9BP, RHBDF2, RHEBL1, RHOB, RHOBTB2, RHOJ, RHOQ, RHOT1, RIN1, RIPOR1, RIT1, RNASEL, RND3, RNF125, RNF14, RNF144B, RNF145, RNF148, RNF150, RNF152, RNF157, RNF207, RNF217, RNF44, RNH1, RNLS, RNPS1, ROBO1, ROBO2, ROPN1B, RORA, RORB, RPAP3, RPGRIP1L, RPH3A, RPL31, RPL41, RPRD1A, RPS27A, RPS6KA4, RPS6KA5, RRAGD, RRM2, RSBN1, RSPRY1, RTF1, RTF2, RTN2, RTN4, RTN4R, RUNX1, RUNX3, RUSC2, RUVBL2, S100A1, S100A10, S100A13, S100B, SACM1L, SALL2, SAMD1, SAMD5, SAR1B, SBSPON, SCAMP1, SCARB1, SCARB2, SCG2, SCGB3A2, SCIN, SCML1, SCML4, SCO2, SCRIB, SCRN2, SCUBE2, SCUBE3, SDC4, SDCBP, SDF2, SEC14L1, SEC14L2, SEC22C, SEC23A, SEC24B, SEC31A, SEMA3B, SEMA3C, SEMA3D, SEMA3G, SEMA4F, SEMA4G, SEMA5A, SEMA6A, SEMA6B, SEMA6D, SERGEF, SERHL2, SERINC5, SERP1, SERPINA3, SERPINB6, SERPINE2, SERPINH1, SERTAD4, SETD5, SETDB2, SEZ6L2, SFRP1, SFTPC, SGK1, SGK3, SGMS2, SGPL1, SH2D5, SH3BP4, SH3BP5, SH3GL2, SH3TC2, SHANK3, SHC1, SHC4, SHISA2, SHISA4, SHISA5, SHMT2, SHQ1, SHROOM1, SHROOM2, SHROOM4, SIDT2, SIRAL2, SIRPA, SIRPB1, SIX5, SKA2, SKAP2, SKIC8, SLAIN2, SLAMF7, SLC11A2, SLC12A7, SLC16A10, SLC16A6, SLC17A5, SLC18A1, SLC19A2, SLC1A4, SLC22A15, SLC25A13, SLC25A25, SLC25A35, SLC25A43, SLC26A11, SLC26A2, SLC28A3, SLC29A4, SLC2A10, SLC2A11, SLC30A10, SLC30A2, SLC30A5, SLC33A2, SLC35A2, SLC35F1, SLC37A2, SLC37A3, SLC38A7, SLC39A11, SLC39A14, SLC39A9, SLC41A1, SLC43A3, SLC44A2, SLC45A2, SLC46A3, SLC4A1AP, SLC4A2, SLC4A3, SLC5A3, SLC61A1, SLC66A1, SLC67A2, SLC6A9, SLC75A1, SLC7A5, SLC7A6, SLC8A1, SLC9A2, SLC9A6, SLCO2B1, SLCO3A1, SLCO4A1, SLF2, SLIT3, SLITRK2, SLX9, SMAD2, SMAD7, SMAD9, SMARCA1, SMARCC2, SMARCD1, SMC4, SMIM3, SMIM36, SMIM7, SMOX, SMPD1, SMPD2, SNAPC3, SNCA, SNPH, SNRNP27, SNRPB2, SNTB1, SNTB2, SNX1, SNX10, SNX14, SNX16, SNX25, SNX30, SNX8, SOCS1, SOCS2, SOCS3, SORBS1, SORBS3, SORCS1, SOX10, SOX13, SOX2, SOX4, SOX8, SP1, SP100, SP8, SPAST, SPATA22, SPATS1, SPATS2L, SPECC1, SPHK1, SPIN3, SPINK1, SPIRE2, SPNS1, SPNS2, SPP1, SPRING1, SPRY1, SPRY2, SPRY4, SPRYD3, SPSB1, SPTLC1, SQSTM1, SRCIN1, SREBF1, SRGAP2, SRGAP2B, SRGAP2C, SRGN, SRR, SS18, SSBP4, SSH1, ST3GAL2, ST3GAL5, ST3GAL6, ST6GAL1, ST7, ST8SIA1, ST8SIA6, STARD10, STARD13, STARD5, STAT1, STAT6, STEAP3, STIM2, STK10, STK32A, STK36, STK40, STMN3, STPG1, STRIP2, STX11, STX2, STX7, STXBP1, STXBP6, SUCO, SUFU, SULT2A1, SUOX, SUSD6, SVIL, SYNC, SYNJ2, SYNM, SYNPO2, SYNRG, SYP, SYS1, SYT14, SYT2, SYTL2, SZT2, TAB2, TAB3, TACC1, TACC2, TAF1C, TAFA3, TAMALIN, TANC1, TANC2, TANGO2, TAOK3, TBC1D14, TBC1D16, TBC1D23, TBC1D24, TBC1D2B, TBC1D4, TBC1D7, TBC1D9, TBKBP1, TBX2, TCAF1, TCEA2, TCF12, TCF7, TCF7L1, TCF7L2, TCFL5, TCN1, TDRD3, TEAD1, TEDC2, TEKT3, TENT5A, TERF2, TERT, TESK2, TET3, TFAP2C, TFAP2E, TFB1M, TFRC, TGFA, TGFB1, TGFB3, TGFBR1, TGFBR3, TGFBRAP1, THBS1, THEM4, THG1L, THOC5, TIAM1, TIAM2, TIGD2, TIMM10, TIMM44, TINCR, TJP2, TK2, TKT, TLE4, TLN1, TLR3, TM2D3, TM7SF3, TMBIM6, TMCC1, TMCC3, TMCO4, TMED5, TMEFF2, TMEM106C, TMEM132A, TMEM138, TMEM145, TMEM150A, TMEM161B, TMEM164, TMEM169, TMEM177, TMEM178B, TMEM184B, TMEM192, TMEM198, TMEM214, TMEM217, TMEM229B, TMEM245, TMEM268, TMEM35B, TMEM38B, TMEM41A, TMEM47, TMEM50B, TMEM67, TMEM86A, TMOD1, TMTC2, TMUB1, TNC, TNFAIP6, TNFRSF12A, TNFRSF14, TNFRSF19, TNFRSF21, TNFSF12, TNIK, TNNT1, TNRC6A, TNRC6B, TNS1, TOM1, TOM1L2, TOP1MT, TOP3B, TP53BP1, TP53I3, TP53TG3D, TP53TG5, TPD52L1, TPM1, TPPP, TRABD2B, TRAF3IP2, TRAK2, TRIB2, TRIM2, TRIM48, TRIM62, TRIM63, TRIM67, TRIM9, TRIO, TRIP10, TRMT10B, TRMT11, TRPA1, TRPM1, TRPM3, TRPV3, TSC22D1, TSC22D2, TSC22D3, TSEN15, TSHZ1, TSPAN10, TSPAN15, TSPAN4, TSPAN7, TSTD1, TTC3, TTC39A, TTLL4, TTYH2, TTYH3, TUBA1A, TUBB4A, TUBB4B, TUBB6, TUBGCP3, TWIST1, TXNRD1, TYRP1, TYW3, UAP1, UBALD2, UBAP1L, UBASH3B, UBE2D4, UBE2E1, UBE2J1, UBE2K, UBE2Q2, UBE4A, UBE4B, UBTF, UCK1, UCN2, UGCG, UGGT1, UGP2, UIMC1, UNC13A, UNC80, UNK, UNKL, UPP1, UQCRB, USP15, USP18, USP3, USP32, USP46, USP53, USP6, VANGL2, VAPB, VAT1, VCAN, VDR, VEGFA, VEGFC, VEPH1, VEZT, VGF, VIM, VMA22, VMP1, VPS26A, VPS29, VPS53, VPS8, VSTM2L, VWF, WARS1, WASF1, WASF3, WASHC2A, WDR43, WDSUB1, WEE1, WIPF1, WIPI1, WLS, WNK1, WNK4, WNT2B, WNT5A, WSB1, WWC3, WWP2, WWTR1, XIAP, XPO6, XXYLT1, YES1, YPEL2, YPEL5, YWHAH, YWHAZ, ZBED5, ZBTB21, ZBTB41, ZC3H6, ZC3H7A, ZC3H7B, ZCCHC10, ZCCHC17, ZCCHC2, ZCCHC24, ZCCHC3, ZDHHC11, ZDHHC11B, ZDHHC20, ZDHHC5, ZFAND6, ZFP36L1, ZFTRAF1, ZFYVE16, ZFYVE26, ZFYVE28, ZIC5, ZNF106, ZNF114, ZNF207, ZNF264, ZNF268, ZNF280A, ZNF286A, ZNF300, ZNF33A, ZNF365, ZNF367, ZNF37A, ZNF425, ZNF43, ZNF441, ZNF487, ZNF517, ZNF518B, ZNF532, ZNF536, ZNF608, ZNF644, ZNF689, ZNF703, ZNF749, ZNF814, ZNFX1, ZNRF3, ZRANB3, ZSWIM6, ZWILCH, ZYX
Column: elife-63093-supp1.xlsx-DEG_siMITFvs_siCTRL-SkMel28-Unnamed_2

Genes (183): ADAM19, ADAM9, AKT3, ANGPT1, ANTXR1, APOD, APP, ARHGAP35, ARHGAP5, ARSB, ART3, B3GALT1, B3GALT2, B3GAT1, B3GNT5, B4GALT4, BCL6, BPNT2, C1GALT1C1, CASK, CAV1, CAV2, CD44, CDK6, CHPF2, CHST2, CHST6, CHST7, CHSY1, CLASP1, COL11A1, COL16A1, COL18A1, COL27A1, COL4A1, COL4A2, COL5A1, CSGALNACT1, CSPG4, CSPG5, CTBS, CTSL, DAG1, DDR2, DOCK5, EDIL3, EMILIN1, EMP2, EPHA3, EPHB1, EPHB3, ERO1B, EXT2, EXTL1, EXTL2, FERMT2, FGF2, FLT1, FOXC1, FREM1, FSCN1, FURIN, FUT8, FZD4, FZD7, GALNT10, GALNT2, GALNT7, GBP1, GFPT2, GNS, GPC1, GPC3, GPC4, GPC6, GSK3B, GXYLT2, HAPLN1, HAS3, HEXB, HPN, HPSE, HS3ST1, HS6ST2, HSPG2, HTRA1, ICAM1, ICAM5, ID1, IGF1R, IL15, ITGA1, ITGA10, ITGA2, ITGA3, ITGA5, ITGA6, ITGA9, ITGB1, ITGB3, ITGB5, ITIH5, ITIH6, ITM2B, JAM2, LAMA4, LAMB1, LAMB3, LAMC1, LMAN1, LOXL2, LOXL3, LRP1, MACF1, MAN1A2, MAN2A2, MAPK8, MAPK9, MKLN1, MMP1, MMP15, MMP16, MUC5B, MYL9, NDNF, NFKB1, OST4, OSTC, P4HA1, PAWR, PDGFC, PDGFD, PDGFRA, PGM3, PHLDA1, PIK3R1, POFUT1, POFUT2, POFUT4, POGLUT1, POMT2, PPM1F, PREX1, PRKCA, PXN, PXYLP1, RAP1A, RECK, RPN1, RPN2, SCUBE3, SDC1, SDC2, SDC3, SDC4, SDF2, SERPINE1, SERPINH1, SGCE, SHC1, SHC4, SLK, SPARC, SPP1, ST3GAL1, ST3GAL2, ST8SIA1, ST8SIA5, STT3B, TET3, TGFB1, THBS1, TIAM1, TIMP1, TIPARP, TMEM59, TNC, TNKS, UGGT1, UGGT2, VCAN, WARS1, ZYX
Column: elife-63093-supp5.xlsx-ECMdegs-MITF-X6_vs_EVSkMel28-Unnamed_1; elife-63093-supp5.xlsx-ECMdegs-MITF-X6_vs_EVSkMel28-Unnamed_2
Caption: found 42 ECM genes consistently bound by MITF in all three studies (Figure 2f,g; **Supplementary file 5**)  Differentially expressed extracellular matrix (ECM) genes in MITF knockdown, knockout, overexpression cell lines vs. respective controls and MITFlowvs. MITFhigh melanoma tumors in TCGA

Genes (45): A2M, ADAM19, ANXA2, AXL, B4GALT1, BCAM, BCL3, COL5A3, COL6A1, COL9A3, CST3, DOCK5, EFNA1, EMILIN1, EMP2, EPHB3, FLNA, FN1, FOXC2, FREM1, ITGA1, ITGA3, ITGA6, ITGB5, KAZALD1, LGALS1, LOXL3, MATN3, MMP15, MMP16, MMP2, OLFML2A, PHLDB2, PPM1F, PREX1, RELL2, S100A10, SDC4, SERPINH1, SFRP1, TGFBI, TIMP1, TNC, TNFRSF12A, VTN
Column: elife-63093-supp5.xlsx-ECMdegs-siMITF_vs_siCTRL-Unnamed_1; elife-63093-supp5.xlsx-ECMdegs-siMITF_vs_siCTRL-Unnamed_2

Genes (21): ANXA2, COL9A3, DOCK5, EMILIN1, EMP2, EPHB3, FN1, ITGA6, ITGB5, KAZALD1, LGALS1, MMP16, OLFML2A, PHLDB2, PPM1F, PREX1, S100A10, SDC4, SFRP1, TGFBI, TNC
Column: elife-63093-supp5.xlsx-ECMdegs-siMITF_vs_siCTRL-Unnamed_43

Genes (210): A2M, ACAN, ACVR1, ADAM12, ADAM15, ADAM19, ADAMTS20, ADAMTS3, ADGRL1, AGRN, AMIGO1, AMIGO2, ANGPT1, ANTXR1, B3GAT1, B3GNT7, B4GALT6, BCL3, CADM1, CADM3, CADM4, CD200, CD44, CDH13, CDH19, CDH2, CDH24, CELSR1, CELSR2, CEMIP, CHST1, CHST11, CHST14, CHST2, CHST3, CHST6, CHST7, CHSY1, CHSY3, CLASP1, CLASP2, CLDN23, CLSTN1, COL12A1, COL16A1, COL18A1, COL19A1, COL27A1, COL2A1, COL4A1, COL4A2, COL4A4, COL4A5, COL5A2, COL7A1, COL8A1, COL9A1, COL9A2, COL9A3, CSGALNACT1, CSPG4, CTSS, CX3CL1, CYP1B1, DAB1, DAG1, DCHS1, DDR1, DDR2, EGF, EGFLAM, ERO1B, EXT2, FAP, FAT1, FAT3, FBLN1, FBN1, FGF2, FGFRL1, FLOT1, FLRT2, FLRT3, FN1, FOXC1, FSCN1, FURIN, FXYD5, GALNT5, GCNT2, GLCE, GPC1, GPC6, HAPLN1, HAS3, HS3ST1, HS6ST2, HSPG2, HTRA1, IL1RAPL1, ITGA1, ITGA10, ITGA3, ITGA4, ITGA6, ITGA9, ITGAV, ITGB3, ITGB5, ITGB6, ITGB8, KDR, KIFAP3, KIRREL3, KLF4, LAMA3, LAMA4, LAMB1, LAMB2, LAMC1, LAMC3, LOXL2, LOXL3, LRP1, MATN3, MELTF, MFAP2, MMP14, MMP15, MMP16, MMP2, MMP8, MPV17, MPZ, MYO1E, NECTIN2, NECTIN3, NFKB1, NID1, NLGN1, NOTCH1, P3H4, PCDH18, PCDH7, PCDHA1, PCDHA10, PCDHA11, PCDHA2, PCDHA3, PCDHA4, PCDHA5, PCDHA6, PCDHA7, PCDHA8, PCDHA9, PCDHB10, PCDHB11, PCDHB12, PCDHB13, PCDHB14, PCDHB15, PCDHB16, PCDHB2, PCDHB5, PCDHB6, PCDHB7, PCDHB8, PCDHB9, PCDHGA1, PCDHGA10, PCDHGA11, PCDHGA12, PCDHGA2, PCDHGA7, PCDHGB1, PCDHGB5, PCDHGC3, PCDHGC4, PDGFRA, PHLDB1, PKD1, PLOD3, PLXNB2, PLXNB3, PTPN23, PXYLP1, RECK, SCARF2, SCUBE3, SDC1, SDC2, SDC3, SDK2, SERPINH1, SH3PXD2A, SMAD3, SOX9, SPARC, ST3GAL4, TENM3, TENM4, TGFBI, THSD4, TIMP1, TIMP2, TNC, VCAN, VWA1, WT1, XYLT1
Column: elife-63093-supp5.xlsx-ECMdegs-pB-MITF-FLAGvs_pB-FLAG-Unnamed_3

Genes (212): A2M, ACAN, ACVR1, ADAM12, ADAM15, ADAM19, ADAMTS20, ADAMTS3, ADGRL1, AGRN, AMIGO1, AMIGO2, ANGPT1, ANTXR1, B3GAT1, B3GNT7, B4GALT6, BCL3, CADM1, CADM3, CADM4, CD200, CD44, CDH13, CDH19, CDH2, CDH24, CDHR5, CELSR1, CELSR2, CEMIP, CHST1, CHST11, CHST14, CHST2, CHST3, CHST6, CHST7, CHSY1, CHSY3, CLASP1, CLASP2, CLDN23, CLSTN1, COL11A2, COL12A1, COL16A1, COL18A1, COL19A1, COL27A1, COL2A1, COL4A1, COL4A2, COL4A4, COL4A5, COL5A2, COL7A1, COL8A1, COL9A1, COL9A2, COL9A3, CSGALNACT1, CSPG4, CTSS, CX3CL1, CYP1B1, DAB1, DAG1, DCHS1, DDR1, DDR2, EGF, EGFLAM, ERO1B, EXT2, FAP, FAT1, FAT3, FBLN1, FBN1, FGF2, FGFRL1, FLOT1, FLRT2, FLRT3, FN1, FOXC1, FSCN1, FURIN, FXYD5, GALNT5, GCNT2, GLCE, GPC1, GPC6, HAPLN1, HAS3, HS3ST1, HS6ST2, HSPG2, HTRA1, IL1RAPL1, ITGA1, ITGA10, ITGA3, ITGA4, ITGA6, ITGA9, ITGAV, ITGB3, ITGB5, ITGB6, ITGB8, KDR, KIFAP3, KIRREL3, KLF4, LAMA3, LAMA4, LAMB1, LAMB2, LAMC1, LAMC3, LOXL2, LOXL3, LRP1, MATN3, MELTF, MFAP2, MMP14, MMP15, MMP16, MMP2, MMP8, MPV17, MPZ, MYO1E, NECTIN2, NECTIN3, NFKB1, NID1, NLGN1, NOTCH1, P3H4, PCDH18, PCDH7, PCDHA1, PCDHA10, PCDHA11, PCDHA2, PCDHA3, PCDHA4, PCDHA5, PCDHA6, PCDHA7, PCDHA8, PCDHA9, PCDHB10, PCDHB11, PCDHB12, PCDHB13, PCDHB14, PCDHB15, PCDHB16, PCDHB2, PCDHB5, PCDHB6, PCDHB7, PCDHB8, PCDHB9, PCDHGA1, PCDHGA10, PCDHGA11, PCDHGA12, PCDHGA2, PCDHGA7, PCDHGB1, PCDHGB5, PCDHGC3, PCDHGC4, PDGFRA, PHLDB1, PKD1, PLOD3, PLXNB2, PLXNB3, PTPN23, PXYLP1, RECK, SCARF2, SCUBE3, SDC1, SDC2, SDC3, SDK2, SERPINH1, SH3PXD2A, SMAD3, SOX9, SPARC, ST3GAL4, TENM3, TENM4, TGFBI, THSD4, TIMP1, TIMP2, TNC, VCAN, VWA1, WT1, XYLT1
Column: elife-63093-supp5.xlsx-ECMdegs-pB-MITF-FLAGvs_pB-FLAG-Unnamed_4

Genes (94): ACAN, ACVR1, ADAM12, ADAMTS20, ADAMTS3, AMIGO2, ANGPT1, B4GALT6, CADM1, CD44, CDH13, CDH2, CELSR2, CEMIP, CHST11, CHST3, CHSY1, CHSY3, CLASP1, CLASP2, CLSTN1, COL11A2, COL12A1, COL16A1, COL19A1, COL2A1, COL8A1, COL9A1, COL9A3, CSGALNACT1, CSPG4, CX3CL1, DAB1, DAG1, DDR2, EGFLAM, FAP, FAT1, FAT3, FBLN1, FLRT2, FLRT3, FN1, FOXC1, FSCN1, GCNT2, GLCE, HAPLN1, HAS3, HSPG2, HTRA1, ITGA6, ITGA9, ITGAV, ITGB3, ITGB5, ITGB6, ITGB8, KIFAP3, LAMA3, LAMA4, LAMB1, LAMC1, LAMC3, MELTF, MFAP2, MMP16, MMP8, MPZ, MYO1E, NECTIN2, NFKB1, NID1, NLGN1, PCDH7, PDGFRA, PTPN23, PXYLP1, RECK, SCARF2, SDC1, SDK2, SH3PXD2A, SMAD3, SPARC, ST3GAL4, TENM3, TENM4, TGFBI, THSD4, TIMP2, TNC, VCAN, XYLT1
Column: elife-63093-supp5.xlsx-ECMdegs-pB-MITF-FLAGvs_pB-FLAG-Unnamed_44

Genes (108): A2M, ADAM12, ADAM15, ADAM19, ADAMTS9, APOD, B3GAT1, B3GNT2, B4GALT2, CCDC80, CD44, CDKN2A, CEMIP, CHPF, CHST2, CLASP1, CLTC, COL11A1, COL14A1, COL16A1, COL18A1, COL19A1, COL27A1, COL5A3, COL6A1, COL6A2, CRISPLD2, CSGALNACT1, CSPG5, DAG1, DCN, DDR2, DISC1, EMP2, EPHA3, ERO1B, FGF2, FGFR4, FLRT2, FN1, FOXC1, FREM1, FSCN1, GNS, GPC2, GPC4, GPC6, HAPLN1, HAS3, HEXB, HS3ST1, HS6ST1, HSPG2, HTRA1, HYAL2, ICAM5, IL15, ILK, ITGA1, ITGA10, ITGA2, ITGA3, ITGA4, ITGA6, ITGA9, ITGB3, ITGB5, ITGB6, ITIH5, ITIH6, LAMA4, LAMA5, LAMB1, LAMC1, LOXL3, MACF1, MMP15, MMP16, NDST3, NID1, NRP1, OLFML2A, P3H4, P4HA1, PHLDB1, PHLDB2, PPM1F, PRKCZ, PTPRJ, PXDN, PXYLP1, RAC1, RECK, S100A10, SCUBE3, SDC4, SERPINH1, SFRP1, SORBS1, ST3GAL2, TGFB1, TGFBR1, THBS1, TIAM1, TNC, VCAN, VEGFA, ZYX
Column: elife-63093-supp5.xlsx-ECMdegs-siMITFvs_siCTRL-SkMEL28-Unnamed_1; elife-63093-supp5.xlsx-ECMdegs-siMITFvs_siCTRL-SkMEL28-Unnamed_2

Genes (61): ADAM12, ADAMTS9, APOD, B3GNT2, CD44, CEMIP, CLASP1, CLTC, COL16A1, COL19A1, CRISPLD2, CSGALNACT1, DAG1, DDR2, DISC1, EMP2, EPHA3, FGFR4, FLRT2, FN1, FOXC1, FSCN1, GNS, GPC2, HAPLN1, HAS3, HEXB, HSPG2, HTRA1, ITGA6, ITGA9, ITGB3, ITGB5, ITGB6, ITIH5, ITIH6, LAMA4, LAMB1, LAMC1, MACF1, MMP16, NID1, NRP1, OLFML2A, PHLDB2, PPM1F, PRKCZ, PTPRJ, PXDN, PXYLP1, RECK, S100A10, SDC4, SFRP1, SORBS1, ST3GAL2, TGFBR1, THBS1, TIAM1, TNC, VCAN
Column: elife-63093-supp5.xlsx-ECMdegs-siMITFvs_siCTRL-SkMEL28-Unnamed_40

Genes (235): ABI3BP, ACAN, ADAM12, ADAM19, ADAM8, ADAMTS14, ADAMTS4, ADAMTS5, ADAMTS9, ADAMTSL2, ADAMTSL4, ALCAM, ANGPT1, B3GNT7, B4GALT6, BCL3, BGN, BMP2, CADM1, CADM3, CADM4, CD177, CD6, CDH10, CDH11, CDH12, CDH13, CDH19, CDH2, CDH23, CDH24, CDH6, CHST1, CHST2, CHST6, CHST7, CLDN11, CLDN5, CLSTN2, CLSTN3, COL10A1, COL11A2, COL12A1, COL13A1, COL16A1, COL18A1, COL19A1, COL1A1, COL1A2, COL3A1, COL4A1, COL4A2, COL4A3, COL4A4, COL4A5, COL4A6, COL5A1, COL5A2, COL5A3, COL6A1, COL6A2, COL6A3, COL7A1, COL8A1, COL8A2, COL9A1, COL9A2, COL9A3, CREB3L1, CRISPLD2, CSPG4, CSPG5, CST3, CTSG, CYP1B1, DCHS1, DCN, DSC1, DSE, DSEL, ECM2, EFEMP2, EGFL6, EGFLAM, ELN, FAP, FAT3, FAT4, FBLN1, FBLN2, FBLN5, FBN1, FBN2, FERMT1, FGF2, FGFRL1, FLRT2, FLRT3, FMOD, FOXC1, FOXF1, FSCN1, GALNT5, GPC1, GPC2, GPC3, GPC4, GPC6, GREM1, HAPLN1, HAS1, HGF, HS3ST1, HS3ST3A1, HS3ST3B1, HS3ST5, HS6ST2, HTRA1, ICAM2, ICAM5, IDUA, IGSF9, IGSF9B, IL10, IL15, IL1B, ITGA1, ITGA10, ITGA11, ITGA2, ITGA4, ITGA5, ITGA6, ITGA8, ITGAM, ITGB2, ITGB3, ITGB4, ITGB8, ITIH4, ITIH5, JAM2, JAM3, KAZALD1, KIRREL3, LAMA2, LAMA3, LAMA4, LAMB1, LAMB3, LAMC2, LOX, LOXL1, LOXL2, LOXL3, LUM, LYVE1, MATN3, MFAP2, MFAP4, MMP1, MMP10, MMP11, MMP12, MMP13, MMP16, MMP19, MMP3, MMP9, MPZ, NCR3, NDST3, NID1, NID2, NOTCH1, NRXN1, OGN, OLFML2A, PCDH10, PCDH12, PCDH17, PCDH18, PCDH19, PCDH9, PCDHA6, PCDHA7, PCDHB10, PCDHB11, PCDHB12, PCDHB14, PCDHB2, PCDHB6, PCDHB7, PCDHB8, PCDHGA5, PCDHGA6, PCDHGA7, PCDHGC5, PDGFA, PDGFB, PDGFRA, PDGFRB, PDPN, PHLDB2, POSTN, PTPRD, PXDN, SCUBE3, SDC1, SDC2, SDK1, SDK2, SERPINE1, SERPINF2, SERPINH1, SMAGP, SPARC, SPINT2, SPOCK3, SULF1, SULF2, TGFB1, TGFBI, THBS1, THSD4, TIMP1, TLL1, TNC, TNFRSF11B, TPSAB1, VCAM1, VCAN, VIT, VWA1, WT1
Column: elife-63093-supp5.xlsx-ECMdegsTCGAMITFlowvs_high-Differentially_expressed_ECM_genes_in_MITFlow_vs_MITF_high_tumours-SKCM_TCGA

Genes (82): ACAN, ADAM12, ADAMTS14, ADAMTS9, ANGPT1, B4GALT6, BMP2, CADM1, CDH10, CDH13, CDH2, CLSTN2, COL11A2, COL12A1, COL16A1, COL19A1, COL4A3, COL4A6, COL6A3, COL8A1, COL9A1, COL9A3, CRISPLD2, CSPG4, DSEL, ECM2, EGFLAM, FAP, FAT3, FBLN1, FBLN5, FLRT2, FLRT3, FOXC1, FSCN1, GPC2, GREM1, HAPLN1, HGF, HS3ST3A1, HS3ST3B1, HS3ST5, HTRA1, IL10, ITGA6, ITGAM, ITGB3, ITGB4, ITGB8, ITIH5, KAZALD1, LAMA2, LAMA3, LAMA4, LAMB1, LAMB3, MFAP2, MMP16, MPZ, NID1, NRXN1, OLFML2A, PCDH10, PCDH9, PDGFRA, PHLDB2, PTPRD, PXDN, SDC1, SDK1, SDK2, SERPINE1, SPARC, SPINT2, SPOCK3, SULF1, TGFBI, THBS1, THSD4, TNC, VCAN, VIT
Column: elife-63093-supp5.xlsx-ECMdegsTCGAMITFlowvs_high-Unnamed_28

Paper: PMC7857731 (part 5 of 5)
